Paper: PMC11653208
Source: Rummagene, which extracts columns of genes from supplementary tables. Genes are given as human symbols even where the study used another organism, and not in the table's order.

Column: fphar-15-1476152.nxml-TABLE_1-Gene_name
Genes (5): BAX, BCL2, CASP8, MMP3, PROM1
